Gene lists read by software from the paper's tables and supplementary files (Rummagene). Names were converted to human gene symbols, whatever the organism studied; row order is not kept.

Genes (23): ADAT2, AIM2, BUD23, C2orf76, CACNB4, CDC123, CNOT9, DMC1, ERCC1, EXOSC5, FAU, GAB1, LGALS7, MOGS, MT-CO3, NSA2, SLC29A3, TIMM10, TIMM22, TIMM9, TMEM165, TP53RK, UPRT
Column: v1.xml-Table_1-ORF

Genes (38): ADAT2, ADSL, AK2, ARFGAP1, BUD23, CDC123, CLINT1, CMBL, CNOT9, COASY, DMC1, DRAP1, EEF1AKMT2, ERCC1, ETFA, EXOSC5, FPGS, GALT, GGPS1, MDP1, MRPL58, MTHFS, NSA2, PDXK, PIGU, PPAT, RIDA, RPL35A, RPL37, SNRPF, SPR, TIMM10, TIMM22, TIMM9, TMEM165, TP53RK, UPRT, WRNIP1
Column: v1.xml-Table_1-Human_Ortholog

Paper: PMC4040417
